Paper: PMC7263628 (part 2 of 2)
Source: Rummagene, which extracts columns of genes from supplementary tables. Genes are given as human symbols even where the study used another organism, and not in the table's order.

Column: mmc5.xlsx-LAT001-left_gene
Caption: for tumor ploidy and purity, and gene fusions for potential resistance mechanisms (Tables S3, **S4**)  Table S4. RNA-Seq Fusions, Related to Figures 1 and 2
Genes (19): CFHR1 PEX16 PRMT2 ADAP2 BCL10 PAWR MUC20 PALS1 PTMS UBR3 CCDC32 NAV2 CTBS BCLAF1 GOLT1A LIMCH1 MCAM CFH HFM1

Column: mmc5.xlsx-LAT001-right_gene
Caption: for tumor ploidy and purity, and gene fusions for potential resistance mechanisms (Tables S3, **S4**)  Table S4. RNA-Seq Fusions, Related to Figures 1 and 2
Genes (21): ST6GALNAC3 DLG2 CFHR1 CBX3 CPNE1 FRY ST8SIA1 RNF135 CCDC73 KISS1 EIF2S1 RBM12 RUFY2 CFH AHCYL2 MEI4 EDN1 LRRIQ1 GNG5 BAZ2B LRIG3

Column: mmc5.xlsx-LAT002-left_gene
Caption: for tumor ploidy and purity, and gene fusions for potential resistance mechanisms (Tables S3, **S4**)  Table S4. RNA-Seq Fusions, Related to Figures 1 and 2
Genes (54): SDAD1 PES1 TAX1BP1 YLPM1 GPHN SLC49A3 NCOR2 CLN8 ADAR FN1 CDC14A TBK1 TULP4 CTBS LUM JMJD1C CTSC FAR2 SHC4 GTF2F1 EP400 HFM1 WIPF2 UBAP2L ATXN3 USP9X ABLIM1 MET ANKRD30BL RPS24 MUSK BMP2K HLA-DRA THAP11 PFDN5 VEGFA OSBPL8 VPS45 SHROOM3 UTRN AMFR MUC16 TMEM236 FMN1 THOC7 TMEM63B ALMS1 SCAF4 SIDT2 GLYCTK SRRM2 DLG2 RNGTT MED12

Column: mmc5.xlsx-LAT002-right_gene
Caption: for tumor ploidy and purity, and gene fusions for potential resistance mechanisms (Tables S3, **S4**)  Table S4. RNA-Seq Fusions, Related to Figures 1 and 2
Genes (59): FRY ERBIN TGOLN2 MPRIP PLXDC2 MRC1 THAP11 HDAC9 PLEKHO1 SNX5 CDC6 DMD RCC1 GRIP1 FMN1 DDX5 LYN TRHDE SULF1 ATP5ME SERPINE1 FN1 EP400 IRF2BPL DOCK8 VCP HLA-DRA NUCB2 CASK PRMT5 ATXN3 REEP3 FXYD5 DNAH1 ERGIC2 IGLL5 SLCO5A1 SRRM2 ACTB HMGA2 BCAS2 HFM1 ANKRD30BL FUT8 LPAR1 TAGLN ARHGEF10 STK24 GNG5 SUPT3H YLPM1 FAAH2 LRBA KIAA1217 PDE3A CEP63 RAB38 CLCN5 NCOR2

Column: mmc5.xlsx-LAT006-left_gene
Caption: for tumor ploidy and purity, and gene fusions for potential resistance mechanisms (Tables S3, **S4**)  Table S4. RNA-Seq Fusions, Related to Figures 1 and 2
Genes (66): TMC5 FAM76A TULP4 FAR2 MET HLA-DRA FMN1 ABCA3 SLC49A3 SPTAN1 UBA52 MED12 TRPA1 CHCHD2 PDE3A TRIO CUX1 GOLT1A STX4 PLEC RNF212 VAC14 ACTB UNC45B COL4A2 DIABLO CHCHD10 MUC20 DUS4L AZGP1 CD151 SETD5 VPS45 RPS6 COBL DLG2 LMBR1 STK4 ABLIM1 PLP2 NCAPD2 TTC33 MAP4 FUT8 CBLB GOLGA4 ACTG1 EP300 CTBS CYP51A1 AGAP5 SNAPC1 HFM1 FOXP1 CTSC YWHAH AKAP9 ANKRD30BL SHANK2 JMJD1C SND1 ANO1 SIDT2 SON PRG2 COL1A2

Column: mmc5.xlsx-LAT006-right_gene
Caption: for tumor ploidy and purity, and gene fusions for potential resistance mechanisms (Tables S3, **S4**)  Table S4. RNA-Seq Fusions, Related to Figures 1 and 2
Genes (61): EGFR COBL BRPF3 IGLL5 SLC22A10 MYH7B ATP5ME RAD50 DLG2 FN1 SLCO5A1 CTBP1 CDK13 GPR37 CCP110 RCC1 REEP3 IRF2BPL TCTN2 ANKRD30BL DST SETX MSC PRDX4 ZNF367 BCAP29 ACTB SPP1 EIF4G1 GNG5 KLHL3 HFM1 GJC3 PRKCH ERGIC2 PDE3A COL1A2 SULF1 PLEKHO1 TXNDC17 KISS1 PRKAA1 ST14 CTSD COL4A1 QKI RPS16 SLC44A2 FMN1 CEP128 PLEC RAB38 TAGLN EIF3K SLC43A3 VPREB3 UBA52 FRY SHANK3 PHKG1 NCAPD2

Column: mmc5.xlsx-LAT009-left_gene
Caption: for tumor ploidy and purity, and gene fusions for potential resistance mechanisms (Tables S3, **S4**)  Table S4. RNA-Seq Fusions, Related to Figures 1 and 2
Genes (58): ZNF528 GOLT1A PES1 TULP4 RANBP6 USP36 CYP2B6 ACTG1 CTBS B2M MALRD1 NUCB1 VPS45 IST1 ZNF880 CSDE1 KCNK2 NAP1L1 AGAP5 SIDT2 SHANK2 FMN1 CD74 SAMD5 KMT5C IRF2BPL THAP11 SLCO5A1 CTSC PDE3A ABLIM1 SLC35D4 MED12 CYP4B1 RASA1 ADAP2 HFM1 NUP160 UNC45B MERTK FGF13 WWOX BLOC1S3 LARP1 STAG1 TMC5 TGFBR1 C3 ZDHHC9 EP400 ALMS1 FASN ANKRD30BL DLG2 NCOR2 PSAP DOCK4 DTNA

Column: mmc5.xlsx-LAT009-right_gene
Caption: for tumor ploidy and purity, and gene fusions for potential resistance mechanisms (Tables S3, **S4**)  Table S4. RNA-Seq Fusions, Related to Figures 1 and 2
Genes (71): SLC25A14 RAB38 SHANK3 SYNE2 ATXN3 CYP4B1 GNAS IGLL5 FOXP1 SMARCA1 DHCR24 HSPA8 EP400 RNF135 GORASP2 MSN FRY ITPR2 SPATA17 SASH1 GNG5 NCOR2 C1orf116 HFM1 ARID2 EGFR MACF1 KISS1 FN1 FMN1 TAF4B ANKRD30BL TMEM87B RNF19A CYP4X1 IRF2BPL DACT3 FAT1 TAGLN DOCK11 CCP110 MED12 TANC2 MUC1 SLC34A2 SLCO5A1 PRRC2C SYNE1 PDE3A MAPKAPK2 MYO5B UNC45B BRD10 PIGR FAM174A ZNF880 NECAP1 CYTH1 PLEKHO1 HLA-DRA KHDRBS2 CAST PPP1R10 GRIP1 ZNF528 BCL2 LAMA2 B2M FTL RSPH6A PLXDC2

Column: mmc5.xlsx-LAT010-left_gene
Caption: for tumor ploidy and purity, and gene fusions for potential resistance mechanisms (Tables S3, **S4**)  Table S4. RNA-Seq Fusions, Related to Figures 1 and 2
Genes (43): PDE3A CLTRN ATXN3 HEPHL1 DDX3X RAB3GAP1 THAP11 CELF2 RAB9A CFH UBA52 CFHR1 VPS45 PLCB1 GAP43 DLG2 NUDCD3 PIBF1 BMP2K RIF1 CTSC AZGP1 TULP4 CCNC TMC5 MAML2 CYP2C19 MUC5B PAK6 CLTC ZNF566 PRPSAP1 NAP1L1 FAR2 IFT56 SMARCA2 UNC45B SIDT2 CALR CTBS MUSK ALB POLA2

Column: mmc5.xlsx-LAT010-right_gene
Caption: for tumor ploidy and purity, and gene fusions for potential resistance mechanisms (Tables S3, **S4**)  Table S4. RNA-Seq Fusions, Related to Figures 1 and 2
Genes (54): VMP1 DDX11 LSAMP UBA52 PCBP2 ACE2 BUB1B OFD1 CCP110 GNG5 NCOA3 ERGIC2 FAAH2 DLG2 MYO3A IGLL5 RBCK1 ZNF850 SLCO5A1 GJC3 HFM1 KLF5 CFH PLEKHO1 NUCKS1 DOCK1 UNC45B USP45 HECTD1 LPAR1 EGFR MID1 MAML2 THAP11 MUC1 DYNC2H1 BMP2K CYP2C18 PANX1 HAX1 RAB38 H2AC11 UBXN4 DENR ACTB GRIP1 ATXN3 CDC42EP2 GHR CFHR3 CFHR1 FRY TAGLN MSL3

Column: mmc5.xlsx-LAT014-left_gene
Caption: for tumor ploidy and purity, and gene fusions for potential resistance mechanisms (Tables S3, **S4**)  Table S4. RNA-Seq Fusions, Related to Figures 1 and 2
Genes (51): EIF4G3 SHANK2 BRDT CTBS STX16 HFM1 AGAP5 ANKRD30BL HUWE1 FMN1 TMEM236 VCAN KANSL1 QKI TULP4 HDAC8 PDE3A PDIA3 TPGS2 TMC5 PDCD10 ADAP2 ITPR2 FAM76A EP400 TBCEL LGR4 FAM149A RNF139 ABLIM1 THAP11 LRP12 SND1 NIPAL3 EPRS1 TRIO DEPTOR CPQ ANKHD1-EIF4EBP3 POGLUT3 VIRMA MFAP3 NCOR2 STAT1 ANKHD1 DHRS1 PSIP1 CTSC NDUFAF6 MUC20 LDHA

Column: mmc5.xlsx-LAT014-right_gene
Caption: for tumor ploidy and purity, and gene fusions for potential resistance mechanisms (Tables S3, **S4**)  Table S4. RNA-Seq Fusions, Related to Figures 1 and 2
Genes (53): ANKHD1 ATXN3 POLR2K INTS13 ARL17B USP48 SDC2 GPI SPAG1 DNAH14 EPS15 SLC34A2 RCC1 TPR HP1BP3 RABGGTA CITED1 WDR49 GALNT10 NCOR2 NDUFB9 CCDC34 FAM149A DDOST ANKHD1-EIF4EBP3 NPEPL1 MRC1 RAB1A CPQ YME1L1 DNAAF11 FGFR1OP2 EPHX4 PDE3A RPS11 IGLL5 FMN1 FRY QKI TP53INP1 LRRC7 RAB38 TXNDC17 MPRIP RNF135 ARL17A GNG5 SERPINI2 SHANK3 EP400 TECTA EXPH5 CCP110

Column: mmc5.xlsx-LAT016-left_gene
Caption: for tumor ploidy and purity, and gene fusions for potential resistance mechanisms (Tables S3, **S4**)  Table S4. RNA-Seq Fusions, Related to Figures 1 and 2
Genes (173): CACNA1C ZNF335 TMSB4X CRLF3 PABPC1 FAM76A SH3RF1 ARMC9 PPIP5K1 LAPTM4A HOOK1 EIF4A2 THAP11 NFIX HINT1 BRAF KCNJ8 TBP CREBBP HBA1 KANSL1 HRG TGFB1I1 STIP1 UBE4B HERC1 ERBB2 RINT1 CYTH3 ARL17A CEP57 CASD1 MYH6 NUTM2B APLP2 NBPF20 HSCB PTBP2 RMND5A NPEPPS MED12 ADGRD1 RRBP1 CFHR1 HORMAD1 ZNF506 ZNF746 KNG1 CARHSP1 SIDT2 ZNF587 IQGAP1 MTHFD2L NPIPB5 PSAP SERPINA1 SRRM2 ALDOB MICALL2 RPS28 SELENOP GNAQ GNG2 NAIP PDE3A ZNF823 CDC42SE2 CROT SAMD5 AGAP6 USP40 TULP4 IRF2BPL UQCC1 GOLT1A PLAT BPTF HNRNPU ATXN3 FAAH2 NPIPB11 AGK IPO8 DLG2 MKRN1 NDUFV3 WDR81 ZEB2 ZNF665 APOB BCAT2 TIAM1 CDK14 ZFAND3 MYH9 FMN2 C3 ORM1 LRRC28 OPCML PRPF8 SCNN1A CFH SLC49A3 MUC21 LYST IRAK3 SSH2 CHMP4B PLEKHG4B KIAA1328 MERTK GLS SMG1 UBE4A UNC45B TGFBRAP1 GOLGB1 SLCO5A1 MKLN1 GON4L SERF1A NADK AHR RERE FBXO36 CLASP2 NOP14 SERPINH1 DOCK5 TBC1D9 PKD1 ALB OSGIN1 UBE3C RND1 GLUD2 NPC2 NCOA6 CAMK2D CTBS BAG4 NBPF10 NSF MOSPD2 AGAP5 SLC25A6 PCNX1 VTN COL1A1 CDH3 TMPRSS2 HSP90B1 ZNF81 NUTF2 SACM1L VCP CTSC NUTM2A CYP2E1 HPX IRF2BP2 ARHGAP26 GLCCI1 HSPA8 CELF1 ANKRD30BL ACTB TASOR2 HFM1 AZGP1 CYP2C19 PCBD1

Column: mmc5.xlsx-LAT016-right_gene
Caption: for tumor ploidy and purity, and gene fusions for potential resistance mechanisms (Tables S3, **S4**)  Table S4. RNA-Seq Fusions, Related to Figures 1 and 2
Genes (191): THOC2 HDLBP CYP2C18 HLA-DRA CMAS SLC34A2 DAPK2 SENP2 PUM2 HSPA9 SUV39H1 AGK EEF2 NR3C1 ADK GLUD1 SGCD NGDN COBL RAC1 CAPN8 GJC3 KRTCAP2 BTN2A1 GTF2I TNPO1 ABCB1 CFHR1 ARL17B SAP30BP RAB38 BOD1 GRIP1 LDHB ADAM32 LRRC37A2 SYNPO PKNOX1 SLCO5A1 DYNC1I1 BRAF IL6ST RPA1 TYW1 IGLL5 RBM6 PSMD2 ARMC9 PPIA MUC12 CATSPER2 SELENOP HSPB1 PDIA4 SRRM1 PEBP4 COL1A2 CORO1C NCOA2 ZNF182 AGAP5 MOCOS PAEP ZNF774 RAD23A ANAPC1 ENO1 RB1 ZNF28 PGD WBP11 SERPINA1 SLC8A1 FGA STAU2 TNFRSF1A LRRC37A3 WAS USP40 TBC1D3 CNBD2 UBB RBL1 SCAF8 UNC45B RNGTT THAP11 GRM8 TBP NBPF10 C3 RPS28 FNDC3B SASH1 IRF2BPL PTMA KISS1 FNBP4 RAD50 ATP10B RPS6 NUP85 NUTM2B FARSA NUTM2A APOB SQOR ATXN3 EXOC6 NPIPA5 ERP27 TMEM263 ZNF552 MSN DAGLB ARL17A LDHA MARF1 B3GLCT GPC5 ORM1 ATP5ME PDE3A CD74 AGR2 TYW1B SMN1 PCMTD1 RBMS1 PHF12 FGB BICC1 CNN2 SMG1 CFH HNRNPK FAM220A SLC27A4 ACTB MTHFD2L CCDC146 RPL9 STK38 TAGLN CDK6 CHEK2 SLC30A7 CDK13 RPS6KA3 SEC11C FTL SERPINF2 PDPK1 SGCE GAK MED12 ALB NTM MTMR7 NID1 ZC3H7B GSK3B ARHGEF2 ARL5B HSP90B1 SEC24A TXNDC17 TBC1D3H VTN EFCAB5 MKNK2 PAN3 CERS3 ALDOB SESN3 NECAB2 ANKRD30BL SRCAP RPL10A MACF1 GALNTL6 GRB7 OCLN HFM1 GNG5 MED13L SPG11 PRICKLE2 TP53TG5 NPIPB5 NBPF1

Column: mmc5.xlsx-LAT017-left_gene
Caption: for tumor ploidy and purity, and gene fusions for potential resistance mechanisms (Tables S3, **S4**)  Table S4. RNA-Seq Fusions, Related to Figures 1 and 2
Genes (23): PARL FN1 SLC49A3 TFG JMJD1C CTBS HLA-DRA RPLP2 IFI16 PTPRH CAST CTSC QTGAL DLG2 WIPF2 NSD1 KANSL1 TULP4 FMN1 PRRC2C NUCLEOLIN FAR2 AZGP1

Column: mmc5.xlsx-LAT017-right_gene
Caption: for tumor ploidy and purity, and gene fusions for potential resistance mechanisms (Tables S3, **S4**)  Table S4. RNA-Seq Fusions, Related to Figures 1 and 2
Genes (29): ATP5ME CDC6 COL1A1 ARL17B REEP3 COL28A1 DST ARHGAP10 PPP1R12B ARL17A RAB38 ADGRG7 ST8SIA4 GLRX2 ERGIC2 SND1 GNG5 GJC3 PPP6R1 MAP6D1 IGLL5 HFM1 MYO10 FMN1 TPR MACF1 DENND11 GATAD1 FRY

Column: mmc5.xlsx-LAT021-left_gene
Caption: for tumor ploidy and purity, and gene fusions for potential resistance mechanisms (Tables S3, **S4**)  Table S4. RNA-Seq Fusions, Related to Figures 1 and 2
Genes (100): SRGAP2B JAK2 HIF1A PSMD12 RMND5A UBA52 LRRC28 SMG1 HEG1 NASP RCC1 SBSN TBC1D3H SLC49A3 RIC1 SNRPN CWC22 RAD51B ATXN3 ANKH ENAH CAPZA2 ATAD2 MUSK CTSC KDM6A AGTPBP1 TRIO EXOC7 FMN1 ZNF451 UBA2 NPM1 ALDH7A1 TBP TFEC ARHGAP28 SIDT2 NPEPPS AHCYL1 ZKSCAN1 EP400 UPK3B MEF2D BMP2K ACTB CCNL2 GON4L STK3 PRMT2 NUTM2A SNURF MANF EXOC4 CSNK1A1 GLUD2 JAZF1 POM121 NUTM2B TSC22D4 THAP11 HBB RBAK PDIA6 NAIP FTL NCOR2 FBXO25 GCN1 FASN FAM185A WDR27 PARVA SRSF5 FN1 SREBF1 POLR2J3 SAMD5 PPHLN1 AGAP5 VRK2 DENND4C SPP1 FOXK2 NSF HFM1 DLG2 EIF4E3 BPTF SERF1A MTCL1 ST7 MED12 NPIPB5 LEPROTL1 FAM133B ATP6V0E1 UBAP2L SESTD1 MET

Column: mmc5.xlsx-LAT021-right_gene
Caption: for tumor ploidy and purity, and gene fusions for potential resistance mechanisms (Tables S3, **S4**)  Table S4. RNA-Seq Fusions, Related to Figures 1 and 2
Genes (95): CAV1 CDHR3 PRPF3 PCSK6 MED12 UBE2I AGAP5 NPM1 TBC1D3 CWC22 LRRC37A2 PDE3A ZNF385B PRIM2 TMEM63A PLXNA4 TAGLN ANKRD30BL MICAL2 THAP11 RPL17 ZNF182 LTF ENAH OCLN RFX3 HSP90B1 FRY ROCK1 SMG1 SOAT1 AMPD2 MEF2D RCL1 BMP2K FOXP1 WNT2 ZNF81 ATP5ME ATAD3B ATAD2 LNPK FCRL2 NFIB PLEC TAX1BP1 PRKCH POM121 SPACA5 OTULIN MET DENND2A PDE8B ST7 SKI ERGIC1 CTCF CSNK1A1L HMBOX1 FXR1 ANAPC1 EP400 LPAR1 PMS2 SLC12A8 FAM133B HFM1 RNF213 COL6A2 SSU72 UBA52 MKI67 WTIP UNC45B RBAK NPIPB5 VPS13B TSPAN14 NUTM2B GRIP1 TFEC NUTM2A MTMR6 TERT ATXN3 NCOR2 FMN1 AFG3L2 GLUD1 SMN1 LRRC37A3 RAB38 ZNF395 ECE1 FMNL2

Column: mmc5.xlsx-LAT022-left_gene
Caption: for tumor ploidy and purity, and gene fusions for potential resistance mechanisms (Tables S3, **S4**)  Table S4. RNA-Seq Fusions, Related to Figures 1 and 2
Genes (94): CA5B AFDN TMEM123 BPTF SHROOM2 PES1 TTC33 RGPD8 PPIP5K1 CTBS ZC3H11A SSH2 SUDS3 ERP44 SCNN1A NEBL PIAS2 MUSK FTH1 PTPN21 MRTFB DDB1 DLG2 MAP2K5 STUB1 ITGAV ATXN3 KIF13B EHMT1 SH3GLB2 ZNF587 HSPA8 KIT HEATR1 NOL8 NRXN3 PNKP NBPF1 DSP SMG1 ARL17A JMJD1C GLE1 APP CTSC ACP6 IRAK3 KDM5A UQCRC2 DST SERF1A MSL3 SYNE2 NPEPPS LEMD3 RMND5A SDCCAG8 DDR2 RANBP9 HOXA3 MYO5B GOT1 MED12 MYH9 NTM TOMM7 SKAP2 TULP4 UBA1 FLNB HFM1 SCAPER ANKRD30BL HUWE1 DNAJC5 SEC14L1 RPLP2 IRF2BPL RALGDS LIMCH1 ELN FCER1G THAP11 GTF2IRD2B ACTB PTPN2 MTHFD1 GNAQ DNAI1 CAPZA2 MACC1 NAIP CPNE2 FMN1

Column: mmc5.xlsx-LAT022-right_gene
Caption: for tumor ploidy and purity, and gene fusions for potential resistance mechanisms (Tables S3, **S4**)  Table S4. RNA-Seq Fusions, Related to Figures 1 and 2
Genes (114): TNFRSF1A RGS6 RALGDS TBX3 CDC25B AKT3 NCKAP1 RCC1 HLA-DRB1 CCNI FAAH2 OPCML HNRNPK RBMS1 IVNS1ABP DYM MED12 OCLN HSP90B1 PARVA C3 LDB2 PDZD2 CATSPER2 KIAA1328 PLCB1 HFM1 EFCAB5 WWC3 HYDIN SH3GLB2 IRF2BPL ANAPC1 TBC1D3C DOCK2 COL6A1 SS18 ZNF618 AHNAK JARID2 RAB38 ANXA1 LRRC37A2 ERC1 PID1 HSP90AA1 ACTN1 PDE3A FNBP1 CAPN2 SMN1 ZNF552 USP34 FAM120B PRKAA1 SNRPE TBC1D2 TRIM37 MKLN1 PTBP3 SLCO5A1 UBC HNRNPH1 AUTS2 GNG5 P4HB SLC8A1 FAM171B JAML SLC25A13 LPAR1 SNX5 KCNK10 FBN1 SPEN RBM25 AOAH FRY CDK6 TBC1D3 COPB2 CTNNA1 ARID4B VPS13C GRIP1 SNRNP27 PSAP ATXN3 IGLL5 B2M EXOC4 NOTCH2 MLIP MKI67 FMN1 TBP NPIPB5 ANKRD30BL OTUB1 PRICKLE2 PALLD ERCC2 DDX5 VIM SIGMAR1 COG5 PGCKA1 BIRC2 CCDC146 ETV6 UNC45B CENPF NCOA5 LRRK2

Column: mmc5.xlsx-LAT028-left_gene
Caption: for tumor ploidy and purity, and gene fusions for potential resistance mechanisms (Tables S3, **S4**)  Table S4. RNA-Seq Fusions, Related to Figures 1 and 2
Genes (72): FBXO25 RPLP1 MN1 TPPP FAM133B MED26 CDK6 TBCEL TTC19 LMF1 ARB2A D2HGDH NPIPB5 ZNF215 POLR2J3 EOMES MTURN TULP4 MFSD6 SPTBN1 SMG1 MAML2 AGAP5 CTSC SLC29A1 RBM41 CUTC TRAM2 MUC4 SCNN1A ANKRD30BL IRAK3 TMEM43 HFM1 PMS2 IMMP2L ZNF561 NR3C1 POLR1A RMND5A TLCD4 FAM177A1 SERF1A ATXN3 AZGP1 KCNJ8 NUTM2A NCOA3 FAM193B ADSS2 ASMTL SIDT2 SFMBT1 ESYT2 JMJD1C MACC1 NPM1 PABPC1 NPEPPS ZRANB3 FMN1 HNRNPA1 DLG2 THAP11 CNTN1 RAB3GAP1 ABLIM1 BPTF NUTM2B AGAP4 ATAD2 NAIP

Column: mmc5.xlsx-LAT028-right_gene
Caption: for tumor ploidy and purity, and gene fusions for potential resistance mechanisms (Tables S3, **S4**)  Table S4. RNA-Seq Fusions, Related to Figures 1 and 2
Genes (77): SLC15A2 GAL3ST2 PABPC3 ACACB XPNPEP1 LRRC37A2 GJC3 TAGLN IGLL5 LDHB P2RY8 FLG AKAP6 NBPF10 REEP3 ARPC2 RBMS1 AKAP1 PMS2 USP9Y SKA3 ERMP1 COL1A1 NUTM2B FAAH2 SSBP3 ABCC2 RPE ATXN3 RAB38 AGAP5 RPLP1 NUP62CL ATAD2 BTAF1 ANAPC1 GLS HFM1 THAP11 HNRNPK RFT1 TBC1D3 BTN2A2 DOCK4 RAD50 TECTA SMG1 RAC1 RPS17 NCOA3 PFKP TNFRSF1A SMN1 OCLN CCDC146 FYN POLR2J3 MCTP1 RWDD3 G3BP1 NPIPB5 PILRA HSP90AB1 HSP90B1 PSAP BRD9 MCM2 FAM133B NPM1 TRAF5 UBB ETS2 NLRP14 MAML2 FMN1 UNC45B NUTM2A
